Paper: PMC7698677
Source: Rummagene, which extracts columns of genes from supplementary tables. Genes are given as human symbols even where the study used another organism, and not in the table's order.

Column: main.nxml--Probe_ID
Caption: Information of the top 5 probes for each phenotype was presented in **Table 2**  The top five probes identified in the SMR analysis for bloodILMN_1,751,051MCTP1FAN1MRPL32ILMN_1,765,146IFNAR2TRIM5NLRC5ILMN_1,681,591MARCH6ITGADILMN_2,123,743ATP8B4ZNF589RAB8AATF4C7orf43SLC24A4ILMN_2,060,652C18orf10CDC7PON2
Genes (17): TRAPPC14 ZNF589 SLC24A4 CDC7 ITGAD IFNAR2 ATF4 MCTP1 TRIM5 MARCHF6 ATP8B4 NLRC5 RAB8A FAN1 PON2 MRPL32 TPGS2

Column: mmc1.docx-1-Input_ID
Genes (21): PON2 BET1L CDC7 MCTP1 PTPN1 ZNF589 MRPL32 FCER1G ITGAD TPGS2 IFNAR2 C7orf25 SLC24A4 ATP8B4 TRIM5 ATF4 NLRC5 RAB8A MARCHF6 TRAPPC14 FAN1

Column: mmc1.docx-2-Input_ID
Genes (19): C7orf25 MUC5B PSMD13 ARSA BORCS7 AS3MT TPGS2 DDX60L FCER1G HPS5 CNTF SIRT3 CCHCR1 ZNF589 TRIOBP NOMO3 EXOSC6 ITGAD ATP5PO
